Gene lists read by software from the paper's tables and supplementary files (Rummagene). Names were converted to human gene symbols, whatever the organism studied; row order is not kept.

Genes (9): CPSF6 EWSR1 HNRNPA3 HNRNPD LOC102724594 NUDT21 PSMA6 RBMX YBX1
Column: 25113.Supplementary_tables.docx-3-Gene_symbol

Paper: PMC12900774
